Paper: PMC11615516
Gene lists read by software from the paper's tables and supplementary files (Rummagene). Names were converted to human gene symbols, whatever the organism studied; row order is not kept.

Column: JCMM-28-e70221.nxml-TABLE_2-Gene
Genes (11): ACKR1, ANO1, DCAF4L2, EFNA3, GAGE2D, GCNT3, IGF2, INMT, ITIH3, SLC27A5, SPP1
